Paper: PMC12455562 (part 1 of 2)
Gene lists read by software from the paper's tables and supplementary files (Rummagene). Names were converted to human gene symbols, whatever the organism studied; row order is not kept.

Column: cb5c00377_si_002.xlsx-2-Unnamed_22; cb5c00377_si_003.xlsx-3-Unnamed_22
Genes (1501): AAR2, AARS1, AARS2, AASDHPPT, ABCB10, ABCB7, ABCD3, ABCE1, ABCF1, ABCF2, ABCF3, ABHD10, ABHD14B, ACAA1, ACAA2, ACACA, ACAD9, ACADM, ACAT1, ACAT2, ACBD3, ACLY, ACO2, ACOT1, ACOT7, ACOT9, ACP1, ACSL3, ACTB, ACTL6A, ACTN1, ACTN4, ACTR1A, ACTR3, ADH5, ADRM1, ADSL, ADSS2, AFDN, AFG3L2, AGK, AGL, AGPS, AHCY, AHCYL1, AHSA1, AIFM1, AIMP1, AIMP2, AK1, AK2, AKAP12, AKR1A1, AKR1B1, ALB, ALDH18A1, ALDH1A3, ALDH2, ALDH3A2, ALDH7A1, ALDH9A1, ALDOA, ALDOC, ALG1, ALYREF, AMPD2, ANKFY1, ANKHD1, ANKRD17, ANP32A, ANP32B, ANP32E, ANXA11, ANXA2, ANXA5, ANXA6, ANXA7, AP1G1, AP2A1, AP2M1, AP2S1, AP3B1, AP3D1, APEX1, API5, APMAP, APOB, APRT, ARAP1, ARCN1, ARF3, ARF4, ARF5, ARFGAP3, ARG1, ARHGAP17, ARIH2, ARL3, ARL6IP4, ARL6IP5, ARMC6, ARPC1A, ARPC1B, ARPC2, ARPC3, ARPC4, ASF1A, ASNS, ATAD3A, ATG3, ATIC, ATL2, ATP12A, ATP1A1, ATP1B3, ATP2A2, ATP2B1, ATP5F1B, ATP5F1C, ATP5F1D, ATP5F1E, ATP5IF1, ATP5ME, ATP5PF, ATP5PO, ATP6V1A, ATP6V1B2, ATP6V1D, ATP6V1H, ATXN10, ATXN2, ATXN2L, AZGP1, BAG2, BAG6, BAX, BCAP31, BCLAF1, BCR, BCS1L, BID, BLMH, BLVRA, BNIP1, BSG, BTAF1, BTF3, BUB3, BUD23, BYSL, BZW2, C11orf98, C1QBP, C8orf33, CA2, CACYBP, CAD, CALM3, CALML5, CALR, CALU, CANX, CAP1, CAPN1, CAPN2, CAPRIN1, CAPZA1, CARM1, CASP14, CAST, CAT, CBFB, CBR1, CBS, CBX3, CCDC124, CCDC47, CCDC6, CCT3, CCT4, CCT5, CCT6A, CCT7, CCT8, CD2AP, CDC20, CDC27, CDC37, CDC42, CDC5L, CDIPT, CDK1, CDK2, CDK4, CDK6, CDK9, CFAP20, CFAP298, CFL1, CHCHD3, CHD4, CHMP4B, CHORDC1, CHTF18, CIP2A, CKAP4, CKAP5, CKB, CLIC1, CLIC4, CLPB, CLPTM1, CLPX, CLUH, CMTR1, CNP, CNPY2, COL1A2, COL2A1, COLGALT1, COMMD3, COMT, COPA, COPB1, COPB2, COPG1, COPG2, COPS3, COPS4, COPS5, COPS7B, COPS8, COPZ1, CORO1C, COTL1, COX4I1, COX5B, COX7A2, COXFA4, CPD, CPNE1, CPNE3, CPOX, CPSF6, CRLF3, CRTAP, CS, CSDE1, CSE1L, CSK, CSNK2A2, CSTA, CSTF2, CTBP1, CTBP2, CTNNA1, CTNND1, CTPS1, CTPS2, CTSC, CTSD, CTTN, CTU2, CUL1, CUL2, CUL3, CUL4B, CUTA, CYB5R3, CYC1, CYFIP1, CYRIB, DAD1, DARS1, DARS2, DBNL, DCD, DCTN1, DCTN2, DCTN4, DCTPP1, DCXR, DDB1, DDI2, DDOST, DDRGK1, DDT, DDX1, DDX17, DDX18, DDX19A, DDX20, DDX21, DDX39A, DDX3X, DDX42, DDX46, DDX5, DDX50, DDX6, DEK, DENR, DHCR7, DHFR, DHRS4, DHX15, DHX16, DHX30, DHX36, DHX37, DHX9, DIAPH1, DIS3, DLAT, DLD, DLGAP5, DNAAF5, DNAJA2, DNAJA3, DNAJB1, DNAJB11, DNAJC11, DNAJC2, DNAJC7, DNAJC8, DNAJC9, DNM1L, DNM2, DNMT1, DPH2, DPM1, DPP3, DPP9, DPYSL2, DPYSL3, DRG1, DRG2, DSC1, DSG1, DSG2, DSP, DTYMK, DUT, DVL2, DYNC1H1, DYNC1I2, ECH1, ECHDC1, ECHS1, ECPAS, EEF1A1, EEF1A2, EEF1B2, EEF1D, EEF1E1, EEF1G, EEF2, EFTUD2, EHD4, EIF1AX, EIF2A, EIF2B1, EIF2B2, EIF2B3, EIF2B4, EIF2B5, EIF2D, EIF2S1, EIF2S2, EIF2S3, EIF3A, EIF3B, EIF3C, EIF3D, EIF3E, EIF3F, EIF3G, EIF3H, EIF3I, EIF3J, EIF3K, EIF3L, EIF3M, EIF4A1, EIF4A3, EIF4B, EIF4E2, EIF4G1, EIF4G2, EIF4H, EIF5, EIF5B, ELAC2, ELAVL1, ELOB, ELP1, EMC1, EMC2, EMD, EMG1, EML4, ENAH, ENDOD1, ENOPH1, EPB41L2, EPB41L3, EPHX1, EPRS1, ERCC6L, ERGIC3, ERH, ERLIN2, ERO1A, ERP44, ESD, ESYT1, ESYT2, ETF1, ETFA, ETFB, EWSR1, EXOSC10, EXOSC2, EXOSC9, EZR, FABP5, FAF2, FAM120A, FAM162A, FAM3C, FAM50A, FAR1, FARSA, FARSB, FASN, FASTKD4, FBL, FDFT1, FDPS, FEN1, FERMT2, FH, FHL1, FKBP10, FKBP1A, FKBP3, FKBP4, FKBP5, FKBP8, FLG, FLG2, FLII, FLNA, FLNB, FLNC, FMR1, FNTB, FSCN1, FTO, FUBP1, FUBP3, FUNDC2, FUS, FXR1, G3BP1, G3BP2, G6PD, GADD45GIP1, GALK1, GALM, GALNT2, GAPVD1, GAR1, GARS1, GART, GATD3, GBF1, GDI1, GDI2, GEMIN4, GEMIN5, GFM1, GFPT1, GGH, GHITM, GIGYF2, GK, GLG1, GLMN, GLO1, GLOD4, GLRX3, GLS, GLUD1, GLUL, GMFB, GMPPB, GMPS, GNA13, GNAI2, GNAI3, GNAS, GNB1, GNL2, GNL3, GOT1, GOT2, GPATCH4, GPD2, GPI, GPN1, GPS1, GRB2, GRHPR, GRPEL1, GRSF1, GRWD1, GSDMA, GSK3B, GSPT1, GSTM3, GSTO1, GSTP1, GTF2I, GTF3C5, GTPBP4, H1-10, H1-2, H1-3, H2AC20, H2BC13, H2BC21, HADHA, HADHB, HARS1, HAT1, HBB, HBS1L, HCFC1, HDAC1, HDAC2, HDGF, HDGFL2, HDLBP, HEATR3, HEXA, HEXIM1, HGH1, HINT1, HK1, HK2, HLA-B, HLCS, HM13, HMBS, HMGCS1, HMGN2, HMOX1, HMOX2, HNRNPA0, HNRNPA2B1, HNRNPAB, HNRNPC, HNRNPD, HNRNPF, HNRNPH1, HNRNPH2, HNRNPH3, HNRNPK, HNRNPL, HNRNPM, HNRNPU, HNRNPUL2, HOOK1, HPRT1, HRNR, HSD17B10, HSD17B11, HSD17B12, HSD17B4, HSDL2, HSP90AA1, HSP90AB1, HSP90B1, HSPA14, HSPA1A, HSPA2, HSPA4, HSPA4L, HSPA5, HSPA6, HSPA9, HSPD1, HSPE1, HSPH1, HTATSF1, HTRA2, HUWE1, HYOU1, IARS1, IARS2, IDE, IDH1, IDH2, IDH3A, IGF2BP1, IGF2BP2, IGF2BP3, IGF2R, IKBIP, IKBKG, ILF2, ILF3, ILKAP, IMMT, IMPA1, IMPDH1, IMPDH2, IPO4, IPO5, IPO7, IPO8, IPO9, IQGAP1, IRF2BPL, IRS4, ISOC1, ISYNA1, ITGA5, ITPA, ITPRIPL2, JPT2, JUP, KARS1, KCTD12, KDELR1, KHSRP, KIF11, KIF1A, KIF2A, KIF5B, KLC1, KPNA2, KPNA3, KPNA4, KPNA6, KPNB1, KPRP, KRT1, KRT10, KRT13, KRT14, KRT16, KRT17, KRT18, KRT2, KRT31, KRT5, KRT6A, KRT6B, KRT73, KRT77, KRT78, KRT80, KRT84, KRT9, KTI12, KTN1, L3HYPDH, LAMTOR1, LAP3, LARP1, LARP4, LARP7, LARS1, LBR, LCLAT1, LCN1, LCP1, LDHB, LETM1, LMAN1, LMAN2, LMNB1, LONP1, LPCAT1, LRPPRC, LRRC40, LRRC47, LRRC59, LRRFIP1, LSM2, LSS, LTA4H, LTV1, LUC7L, LUC7L2, LUC7L3, LYPLA1, LYZ, LZTFL1, MAD2L1, MAGED1, MAGED2, MAGT1, MAP2K1, MAP3K7, MAP4, MAP7D1, MAPK1, MAPRE1, MAPRE2, MARCKS, MARCKSL1, MARS1, MAT2A, MAT2B, MATR3, MCCC1, MCCC2, MCM2, MCM3, MCM4, MCM5, MCM6, MCM7, MCMBP, MDH1, MDH2, ME1, ME2, MEPCE, MESD, METAP2, METTL1, MFN2, MID1, MID1IP1, MIF, MLEC, MOGS, MORF4L2, MOV10, MPST, MRE11, MRI1, MRPL14, MRPL37, MRPL39, MRPL43, MRPL46, MRPL50, MRPS15, MRPS16, MRPS18B, MRPS22, MRPS23, MRPS31, MRPS9, MRTO4, MSH2, MSH6, MSN, MT-CO2, MTA1, MTA2, MTAP, MTDH, MTHFD1L, MTHFD2, MTREX, MXRA7, MYDGF, MYH10, MYH14, MYH9, MYL12B, MYO6, NAA10, NAA15, NAA25, NAE1, NAMPT, NANS, NAP1L1, NAP1L4, NARS1, NASP, NAT10, NCAPD2, NCAPG, NCAPH, NCDN, NCKAP1, NCLN, NCSTN, NDUFA10, NDUFA13, NDUFA5, NDUFA9, NDUFB4, NDUFB8, NDUFS1, NDUFS3, NDUFV1, NDUFV2, NECAP2, NEDD8, NEMF, NHLRC2, NIF3L1, NIT2, NKRF, NLE1, NLN, NME1, NNT, NOA1, NOB1, NOLC1, NOMO1, NOMO2, NONO, NOP16, NOP2, NPEPPS, NPM1, NSDHL, NSF, NSFL1C, NSUN2, NT5DC1, NUCLEOLIN, NUDC, NUDCD1, NUDT5, NUMA1, NUP50, NUP93, NXF1, NXN, OAT, OCIAD1, OCRL, OGA, OSBP, OSBPL9, OTUB1, OXCT1, OXSR1, P4HA1, P4HB, PA2G4, PABPC4, PACSIN2, PAFAH1B1, PAICS, PANK4, PAPOLA, PARK7, PARP1, PC, PCBP1, PCCA, PCCB, PCMT1, PCNA, PDAP1, PDCD5, PDCD6IP, PDE12, PDHA1, PDHB, PDIA3, PDIA4, PDIA6, PDLIM5, PDS5A, PDXDC1, PDXP, PEBP1, PELO, PEPD, PES1, PFAS, PFDN2, PFDN6, PFKL, PFKM, PFN1, PGAM1, PGAM5, PGD, PGK1, PGM1, PGM2, PGM3, PGP, PGRMC1, PGRMC2, PHB1, PHB2, PHF5A, PHF6, PHGDH, PHPT1, PICALM, PIGS, PIN4, PIP4K2C, PITHD1, PITPNB, PITRM1, PKM, PKN2, PKP1, PLAA, PLCG1, PLIN3, PLK1, PLOD1, PLPBP, PLS1, PLS3, PMM2, PMPCA, PMPCB, PMVK, PNISR, PNKD, PNO1, PNP, PNPT1, POF1B, POFUT1, POLA1, POLA2, POLDIP2, POLR1C, POLR2C, POLR2H, POLR3C, POLRMT, POR, POTEJ, PPA1, PPAN, PPAT, PPIA, PPIB, PPID, PPIE, PPIF, PPM1B, PPM1F, PPM1G, PPP1CC, PPP2CA, PPP2R1A, PPP2R2A, PPP2R5D, PPP4C, PPP5C, PRAF2, PRDX1, PRDX2, PRDX3, PRDX4, PRDX6, PREB, PREP, PREPL, PRIM2, PRKACA, PRKAR1A, PRKAR2A, PRKCD, PRKCI, PRKCSH, PRKDC, PRMT5, PRP4K, PRPF19, PRPF38B, PRPF40A, PRPF8, PRPS1, PRPSAP1, PRPSAP2, PRRC2A, PRRC2C, PSAT1, PSIP1, PSMA1, PSMA3, PSMA4, PSMA6, PSMB1, PSMB2, PSMB3, PSMB4, PSMB5, PSMB6, PSMB7, PSMC1, PSMC2, PSMC3, PSMC4, PSMC6, PSMD1, PSMD10, PSMD11, PSMD12, PSMD13, PSMD14, PSMD2, PSMD3, PSMD4, PSMD6, PSMD8, PSMD9, PSMG1, PSPC1, PTBP1, PTCD3, PTGES2, PTGES3, PTPN1, PTPN11, PUF60, PYCR2, PYGB, PYGL, PYM1, QARS1, RAB10, RAB13, RAB14, RAB1A, RAB1B, RAB35, RAB3A, RAB3B, RAB3GAP1, RAB3GAP2, RAB4A, RAB5A, RAB5B, RAB5C, RAB6A, RAB7A, RAB8A, RABGGTB, RAC3, RACK1, RAD23A, RAD23B, RAD50, RAN, RANBP1, RANBP9, RANGAP1, RAP1A, RARS1, RBBP4, RBM10, RBM12, RBM14, RBM26, RBM8A, RCC1, RCC2, RDH11, RDH14, RDX, RECQL, REEP5, RELA, REXO2, RFC3, RFC4, RHEB, RHOA, RHOC, RIC8A, RIOK1, RNH1, RNPEP, ROCK1, RPA1, RPA2, RPAP3, RPIA, RPL10A, RPL11, RPL13, RPL13A, RPL14, RPL17, RPL18, RPL18A, RPL19, RPL21, RPL22, RPL23, RPL23A, RPL24, RPL26, RPL27, RPL27A, RPL28, RPL3, RPL30, RPL31, RPL32, RPL34, RPL35, RPL35A, RPL36, RPL36A, RPL36AL, RPL37, RPL4, RPL5, RPL6, RPL7, RPL7A, RPL8, RPLP0, RPLP2, RPN1, RPN2, RPS10, RPS11, RPS12, RPS13, RPS14, RPS15, RPS15A, RPS16, RPS17, RPS18, RPS19, RPS2, RPS20, RPS21, RPS23, RPS25, RPS26, RPS27A, RPS27L, RPS28, RPS3, RPS3A, RPS4X, RPS5, RPS6, RPS7, RPS8, RPS9, RPSA, RRAS2, RRM1, RRM2, RRP1, RRS1, RSL1D1, RSRC2, RTCA, RTCB, RTN4, RTRAF, RUVBL1, RUVBL2, S100A8, SACM1L, SAE1, SAFB, SAMHD1, SAMM50, SAP18, SAR1A, SAR1B, SARNP, SARS1, SARS2, SART3, SBDS, SBNO1, SCAF4, SCAMP3, SCD, SCFD1, SCP2, SDHA, SDHB, SEC11A, SEC13, SEC23A, SEC23IP, SEC24A, SEC31A, SEC61A1, SEC61B, SEC63, SEPTIN2, SEPTIN6, SEPTIN7, SEPTIN9, SERBP1, SERPINB12, SERPINB4, SERPINH1, SET, SETD3, SF1, SF3A1, SF3A3, SF3B2, SF3B4, SF3B6, SFPQ, SFXN1, SGTA, SH3GL1, SH3GLB1, SIRT1, SKIC8, SLC16A1, SLC1A5, SLC25A11, SLC25A12, SLC25A13, SLC25A3, SLC25A5, SLC25A6, SLC27A4, SLC29A1, SLC2A1, SLC35A4, SLC3A2, SLC7A5, SLIRP, SLK, SMARCA4, SMARCA5, SMARCC1, SMC1A, SMC3, SMC4, SMS, SMYD5, SNAP23, SNAP29, SND1, SNRNP200, SNRPA1, SNRPD1, SNRPD2, SNRPE, SNX17, SNX2, SNX5, SNX6, SORD, SPAG9, SPCS2, SPNS1, SPR, SPTAN1, SPTLC1, SQLE, SRC, SREK1, SRI, SRM, SRP14, SRP68, SRP72, SRP9, SRPK1, SRPRA, SRPRB, SRRM1, SRRM2, SRRT, SRSF11, SRSF2, SRSF3, SRSF4, SRSF6, SRSF7, SSB, SSBP1, SSR4, SSRP1, ST13, STAU1, STIP1, STK24, STK26, STOML2, STRAP, STT3A, STUB1, SUCLA2, SUCLG2, SUGT1, SUPT16H, SUPT5H, SUPV3L1, SURF4, SYNCRIP, SYNGR1, SYNGR2, TAF15, TAGLN2, TALDO1, TARDBP, TARS1, TARS2, TBC1D10B, TBC1D4, TBCA, TBCB, TBCC, TBCE, TBL2, TBL3, TCAF1, TCERG1, TCOF1, TCP1, TES, TFAM, TFCP2, TFG, TFRC, TGM1, TGM3, THOC2, THOP1, THRAP3, THUMPD1, THUMPD3, TIMM44, TIMM50, TK1, TKT, TLN1, TM9SF3, TMED10, TMED4, TMED5, TMED9, TMEM109, TMEM115, TMEM160, TMEM263, TMEM33, TMEM41A, TMPO, TMX1, TMX2, TNPO2, TOMM20, TOMM34, TOMM40, TOP1, TOP2A, TOR1AIP1, TPM1, TPM3, TPM4, TPR, TPT1, TRA2B, TRAFD1, TRAP1, TRIM28, TRIP12, TRIP13, TRMT1, TRMT10C, TRMT11, TRMT112, TRMT1L, TRMT6, TSFM, TSNAX, TSR1, TST, TTC1, TTC27, TTC4, TTLL12, TUBA1B, TUBA1C, TUBB, TUBB1, TUBB2B, TUBB4A, TUBB4B, TUBB6, TWF1, TWF2, TXLNA, TXLNG, TXN, TXNDC5, TXNRD1, TXNRD2, U2AF1, U2AF2, UAP1, UBA1, UBA2, UBA3, UBAP2L, UBE2E2, UBE2E3, UBE2K, UBE2L3, UBE2M, UBE2N, UBE2S, UBE2V1, UBE2V2, UBQLN2, UBQLN4, UBTF, UCHL1, UCHL5, UCK2, UFD1, UFL1, UGDH, UGP2, UMPS, UNC45A, UPF1, UQCR10, UQCRC1, UQCRC2, UQCRFS1, UQCRQ, UROD, USO1, USP10, USP14, USP19, USP5, USP7, USP9X, VAMP3, VARS1, VCL, VCP, VDAC1, VDAC2, VDAC3, VIM, VMA21, VMP1, VPS26A, VPS33A, VPS35, WARS1, WASHC4, WDFY1, WDR1, WDR12, WDR26, WDR44, WDR77, WNK1, WRNIP1, XPNPEP1, XPO1, XPO5, XPO7, XPOT, XRCC5, XRCC6, XRN2, YARS1, YARS2, YBX1, YME1L1, YTHDF2, YWHAB, YWHAG, YWHAH, YWHAQ, ZC3H15, ZC3H4, ZC3HAV1, ZMPSTE24, ZPR1, ZRANB2, ZW10

Column: cb5c00377_si_002.xlsx-2-Unnamed_24
Genes (1276): AAR2, AARS1, AARS2, AASDHPPT, ABCB10, ABCB7, ABCD3, ABCE1, ABCF2, ABCF3, ABHD10, ABHD14B, ACAA2, ACAD9, ACADM, ACAT1, ACAT2, ACBD3, ACO2, ACOT1, ACOT7, ACOT9, ACSL3, ACTB, ACTR1A, ACTR3, ADH5, ADRM1, ADSL, ADSS2, AFG3L2, AGL, AGPS, AHCYL1, AHSA1, AIFM1, AIMP1, AIMP2, AK1, AK2, AKAP12, AKR1A1, AKR1B1, ALB, ALDH18A1, ALDH1A3, ALDH2, ALDH3A2, ALDH7A1, ALDH9A1, ALDOA, ALDOC, ALG1, AMPD2, ANKFY1, ANKHD1, ANKRD17, ANP32A, ANP32B, ANP32E, ANXA11, ANXA2, ANXA5, ANXA6, ANXA7, AP2A1, AP2M1, AP2S1, AP3B1, APEX1, APMAP, APOB, ARCN1, ARF3, ARF4, ARF5, ARFGAP3, ARG1, ARIH2, ARL3, ARL6IP5, ARMC6, ARPC1A, ARPC1B, ARPC2, ARPC3, ARPC4, ASF1A, ASNS, ATG3, ATIC, ATL2, ATP12A, ATP1A1, ATP1B3, ATP2A2, ATP5F1B, ATP5F1D, ATP5F1E, ATP5ME, ATP5PF, ATP5PO, ATP6V1A, ATP6V1B2, ATP6V1D, ATXN10, ATXN2, ATXN2L, AZGP1, BAG2, BAX, BCAP31, BCR, BCS1L, BID, BLMH, BLVRA, BTAF1, BUB3, BYSL, BZW2, C11orf98, C1QBP, C8orf33, CA2, CACYBP, CAD, CALM3, CALML5, CALR, CALU, CAP1, CAPN1, CAPN2, CAPZA1, CARM1, CASP14, CAT, CBFB, CBR1, CBS, CBX3, CCDC124, CCDC6, CCT4, CCT5, CCT7, CD2AP, CDC20, CDC27, CDC37, CDC42, CDC5L, CDIPT, CDK1, CDK4, CDK6, CDK9, CFAP20, CFAP298, CFL1, CHCHD3, CHD4, CHMP4B, CHTF18, CIP2A, CKAP4, CKAP5, CKB, CLIC4, CLPB, CLPTM1, CLPX, CLUH, CMTR1, CNPY2, COL1A2, COLGALT1, COMMD3, COMT, COPA, COPB1, COPB2, COPG1, COPG2, COPS3, COPS4, COPS5, COPS7B, COPZ1, CORO1C, COTL1, COX4I1, COX5B, COX7A2, COXFA4, CPD, CPNE1, CPNE3, CPOX, CPSF6, CRLF3, CRTAP, CS, CSDE1, CSK, CSNK2A2, CSTA, CSTF2, CTBP2, CTNNA1, CTNND1, CTPS1, CTPS2, CTSC, CTSD, CTU2, CUL1, CUL3, CYB5R3, CYC1, CYRIB, DAD1, DARS1, DARS2, DBNL, DCD, DCTN1, DCTN2, DCTN4, DCTPP1, DCXR, DDB1, DDI2, DDOST, DDRGK1, DDX1, DDX18, DDX19A, DDX20, DDX21, DDX39A, DDX3X, DDX46, DDX5, DDX50, DDX6, DEK, DENR, DHCR7, DHFR, DHX15, DHX30, DHX36, DHX37, DHX9, DIAPH1, DIS3, DLAT, DLD, DNAAF5, DNAJA2, DNAJB1, DNAJB11, DNAJC11, DNAJC2, DNAJC7, DNAJC9, DNM1L, DPH2, DPM1, DPP3, DPP9, DRG1, DRG2, DSC1, DSG1, DSG2, DSP, DTYMK, DUT, DVL2, DYNC1H1, ECHDC1, ECHS1, ECPAS, EEF1A1, EEF1A2, EEF1G, EEF2, EFTUD2, EHD4, EIF1AX, EIF2A, EIF2B1, EIF2B2, EIF2B3, EIF2B4, EIF2B5, EIF2D, EIF2S1, EIF2S2, EIF2S3, EIF3A, EIF3B, EIF3C, EIF3D, EIF3E, EIF3F, EIF3G, EIF3H, EIF3I, EIF3J, EIF3L, EIF3M, EIF4A1, EIF4A3, EIF4B, EIF4E2, EIF4G1, EIF4G2, EIF5, EIF5B, ELAC2, ELAVL1, ELOB, ELP1, EMC1, EMC2, EMD, EMG1, EML4, ENAH, ENDOD1, ENOPH1, EPB41L2, EPB41L3, EPHX1, EPRS1, ERCC6L, ERH, ERO1A, ERP29, ERP44, ESD, ESYT1, ETF1, ETFA, ETFB, EWSR1, EXOSC10, EXOSC2, EXOSC9, EZR, FABP5, FAF2, FAM162A, FAM3C, FAM50A, FAR1, FARSA, FARSB, FASN, FASTKD4, FDPS, FEN1, FERMT2, FHL1, FKBP10, FKBP1A, FKBP3, FKBP4, FKBP5, FLG, FLG2, FLNA, FLNB, FLNC, FMR1, FNTB, FSCN1, FTO, FUBP1, FUNDC2, FUS, G3BP1, G3BP2, GADD45GIP1, GALK1, GALM, GALNT2, GANAB, GAPVD1, GARS1, GATD3, GBF1, GDI1, GEMIN4, GEMIN5, GFM1, GGH, GHITM, GIGYF2, GLG1, GLMN, GLO1, GLOD4, GLRX3, GLUD1, GLUL, GMFB, GMPPB, GMPS, GNA13, GNAI3, GNAS, GNB1, GNL2, GNL3, GOT1, GOT2, GPD2, GPI, GPN1, GPS1, GRB2, GRHPR, GRPEL1, GRSF1, GRWD1, GSDMA, GSPT1, GSTK1, GSTM3, GSTO1, GSTP1, GTF2I, GTF3C5, GTPBP4, H1-10, H1-2, H1-3, H2AC20, H2BC13, H2BC21, HADHA, HADHB, HARS1, HBB, HBS1L, HCFC1, HDAC1, HDAC2, HDGF, HDGFL2, HDLBP, HEATR3, HEXA, HEXIM1, HGH1, HINT1, HK1, HK2, HLCS, HMGCS1, HMGN2, HMOX1, HNRNPA0, HNRNPA2B1, HNRNPAB, HNRNPF, HNRNPH2, HNRNPH3, HNRNPK, HNRNPM, HNRNPUL2, HOOK1, HPRT1, HRNR, HSD17B11, HSD17B12, HSD17B4, HSDL2, HSP90AA1, HSP90AB1, HSP90B1, HSPA14, HSPA2, HSPA4, HSPA4L, HSPA5, HSPA6, HSPA9, HSPD1, HSPE1, HSPH1, HTATSF1, HTRA2, HUWE1, IARS1, IARS2, IDE, IDH1, IDH2, IDH3A, IGF2BP1, IGF2BP2, IGF2BP3, IGF2R, IKBKG, ILF2, ILF3, ILKAP, IMPA1, IMPDH1, IMPDH2, IPO5, IPO7, IPO8, IPO9, IQGAP1, IRF2BPL, IRS4, ISOC1, ISYNA1, ITGA5, ITPRIPL2, JPT2, JUP, KARS1, KCTD12, KDELR1, KHSRP, KIF11, KIF1A, KIF2A, KIF5B, KPNA2, KPNA3, KPNA4, KPNA6, KPNB1, KPRP, KRT1, KRT10, KRT13, KRT14, KRT16, KRT17, KRT18, KRT2, KRT5, KRT6A, KRT6B, KRT73, KRT77, KRT78, KRT80, KRT84, KRT9, KTI12, KTN1, L3HYPDH, LAMTOR1, LAP3, LARP1, LARP4, LARP7, LARS1, LBR, LCLAT1, LCN1, LCP1, LDHB, LETM1, LMAN1, LMAN2, LMNB1, LONP1, LPCAT1, LRPPRC, LRRC40, LRRC47, LRRC59, LRRFIP1, LSS, LTV1, LUC7L, LUC7L2, LYPLA1, LYZ, LZTFL1, MAGED1, MAGED2, MAGT1, MAP2K1, MAP4, MAP7D1, MAPK1, MAPRE1, MAPRE2, MARCKS, MARCKSL1, MARS1, MAT2A, MAT2B, MATR3, MCCC1, MCCC2, MCM2, MCM3, MCM4, MCM5, MCM6, MCM7, MDH1, MDH2, ME1, ME2, MEPCE, MESD, METAP2, METTL1, MFN2, MID1IP1, MLEC, MOGS, MORF4L2, MOV10, MPST, MRE11, MRI1, MRPL14, MRPL37, MRPL39, MRPL46, MRPL50, MRPS15, MRPS16, MRPS22, MRPS23, MRPS31, MRPS9, MRTO4, MSH6, MSN, MTA1, MTA2, MTDH, MTHFD1L, MTHFD2, MTREX, MXRA7, MYDGF, MYH10, MYH14, MYL12B, NAA15, NAA25, NAE1, NAMPT, NANS, NAP1L1, NARS1, NASP, NAT10, NCAPD2, NCAPG, NCAPH, NCDN, NCLN, NDUFA10, NDUFA13, NDUFA5, NDUFA9, NDUFB8, NDUFV1, NDUFV2, NECAP2, NEMF, NHLRC2, NIF3L1, NIT2, NKRF, NLE1, NLN, NME1, NNT, NOA1, NOB1, NOMO2, NONO, NOP16, NOP2, NPEPPS, NPM1, NSDHL, NSFL1C, NSUN2, NT5DC1, NUCLEOLIN, NUDC, NUDCD1, NUDT5, NUMA1, NUP50, NUP93, NXN, OCIAD1, OCRL, OGA, OSBP, OSBPL9, OTUB1, OXCT1, OXSR1, P4HB, PA2G4, PACSIN2, PAFAH1B1, PAICS, PAPOLA, PARK7, PARP1, PC, PCBP1, PCCA, PCCB, PCMT1, PCNA, PDAP1, PDCD5, PDCD6IP, PDE12, PDHA1, PDHB, PDIA3, PDIA4, PDIA6, PDLIM5, PDXK, PDXP, PEBP1, PELO, PEPD, PES1, PFAS, PFDN2, PFKM, PFN1, PGAM1, PGD, PGK1, PGM1, PGM2, PGM3, PGP, PGRMC1, PGRMC2, PHB1, PHB2, PHF5A, PHGDH, PHPT1, PICALM, PIGS, PIN4, PIP4K2C, PITHD1, PITPNB, PITRM1, PKM, PKN2, PKP1, PLAA, PLCG1, PLIN3, PLK1, PLOD1, PLPBP, PLS1, PLS3, PMM2, PMPCA, PMPCB, PMVK, PNISR, PNO1, PNP, PNPT1, POLA1, POLA2, POLDIP2, POLR1C, POLR2C, POLR2H, POLR3C, POLRMT, POR, POTEJ, PPA1, PPAN, PPAT, PPIA, PPIB, PPID, PPIF, PPM1B, PPM1F, PPM1G, PPP2CA, PPP2R1A, PPP2R2A, PPP4C, PPP5C, PRAF2, PRDX1, PRDX2, PRDX3, PRDX4, PRDX6, PREB, PREP, PREPL, PRIM2, PRKAR1A, PRKAR2A, PRKCD, PRKCI, PRKCSH, PRKDC, PRMT5, PRP4K, PRPF19, PRPF38B, PRPF40A, PRPS1, PRPSAP1, PRPSAP2, PRRC2C, PSMA4, PSMA6, PSMA7, PSMB1, PSMB2, PSMB4, PSMB6, PSMB7, PSMC1, PSMC2, PSMC3, PSMC6, PSMD1, PSMD10, PSMD11, PSMD13, PSMD14, PSMD2, PSMD3, PSMD6, PSMD8, PSMD9, PSMG1, PSPC1, PTCD3, PTGES2, PTGES3, PTPN1, PYCR2, PYGB, PYM1, QARS1, RAB10, RAB13, RAB14, RAB1A, RAB1B, RAB35, RAB3A, RAB3B, RAB3GAP1, RAB3GAP2, RAB4A, RAB5A, RAB5B, RAB5C, RAB7A, RAB8A, RABGGTB, RAC3, RACK1, RAD23B, RAD50, RAN, RANBP1, RANBP9, RANGAP1, RAP1A, RARS1, RBBP4, RBM12, RBM26, RBM8A, RCC1, RDH11, RDH14, RECQL, REEP5, RELA, RFC3, RFC4, RHEB, RHOA, RHOC, RIOK1, RNPEP, ROCK1, RPA1, RPAP3, RPIA, RPL10A, RPL11, RPL13, RPL13A, RPL14, RPL17, RPL18, RPL18A, RPL19, RPL21, RPL22, RPL23, RPL23A, RPL24, RPL26, RPL27, RPL27A, RPL28, RPL3, RPL30, RPL31, RPL32, RPL34, RPL35, RPL35A, RPL36, RPL36A, RPL36AL, RPL37, RPL4, RPL5, RPL6, RPL7, RPL8, RPL9, RPLP0, RPLP2, RPN1, RPN2, RPS10, RPS11, RPS12, RPS13, RPS14, RPS15, RPS15A, RPS16, RPS19, RPS2, RPS20, RPS21, RPS23, RPS26, RPS27A, RPS27L, RPS28, RPS3A, RPS4X, RPS5, RPS6, RPS7, RPS8, RPSA, RRAS2, RRM1, RRM2, RRP1, RRS1, RSL1D1, RSRC2, RTCA, RTCB, RTRAF, RUVBL2, S100A8, SACM1L, SAFB, SAMHD1, SAMM50, SAP18, SAR1A, SAR1B, SARNP, SARS1, SART3, SBDS, SBNO1, SCAF4, SCD, SCFD1, SCP2, SDHA, SDHB, SEC11A, SEC13, SEC23A, SEC23IP, SEC24A, SEC31A, SEC61A1, SEC61B, SEC63, SEPTIN2, SEPTIN7, SEPTIN9, SERPINB12, SERPINB4, SERPINH1, SETD3, SF1, SF3A1, SF3A3, SF3B2, SF3B4, SF3B6, SFXN1, SGTA, SH3GL1, SH3GLB1, SHMT2, SIRT1, SKIC8, SLC1A5, SLC25A11, SLC25A12, SLC25A13, SLC25A5, SLC25A6, SLC27A4, SLC29A1, SLC2A1, SLC35A4, SLC3A2, SLC7A5, SLK, SMARCA4, SMARCA5, SMARCC1, SMC1A, SMC2, SMC3, SMC4, SMYD5, SNAP23, SNAP29, SND1, SNRPA1, SNRPD1, SNRPD2, SNRPE, SNX2, SNX5, SNX6, SORD, SPAG9, SPCS2, SPNS1, SPR, SPTAN1, SPTLC1, SQLE, SRC, SREK1, SRM, SRP14, SRP68, SRP72, SRP9, SRPRB, SRRM1, SRRM2, SRRT, SRSF11, SRSF2, SRSF3, SRSF4, SRSF6, SRSF7, SSB, SSR4, SSRP1, ST13, STAU1, STIP1, STK24, STK26, STOML2, STRAP, STT3A, SUCLA2, SUCLG2, SUPT16H, SUPT5H, SUPV3L1, SYNGR2, TAGLN2, TALDO1, TARS2, TBC1D10B, TBC1D4, TBCA, TBCB, TBCC, TBL2, TBL3, TCAF1, TCOF1, TCP1, TES, TFAM, TFRC, TGM3, THOP1, THRAP3, THUMPD1, THUMPD3, TIMM44, TIMM50, TK1, TKT, TLN1, TM9SF3, TMED10, TMED4, TMED5, TMED9, TMEM109, TMEM115, TMEM160, TMEM263, TMEM33, TMEM41A, TMPO, TMX1, TMX2, TOMM20, TOMM34, TOMM40, TOP1, TOP2A, TPM3, TPM4, TPR, TPT1, TRA2B, TRAFD1, TRAP1, TRIM28, TRIP12, TRIP13, TRMT1, TRMT10C, TRMT11, TRMT112, TRMT1L, TRMT6, TSFM, TSNAX, TSR1, TST, TTC1, TTC27, TTC4, TTLL12, TUBA1B, TUBA1C, TUBB1, TUBB2B, TUBB4A, TUBB4B, TUBB6, TWF2, TXLNA, TXLNG, TXNDC5, TXNRD1, TXNRD2, U2AF1, U2AF2, UAP1, UBA1, UBA2, UBA6, UBE2E2, UBE2E3, UBE2K, UBE2L3, UBE2M, UBE2N, UBE2S, UBE2V1, UBE2V2, UBQLN2, UBQLN4, UBXN1, UCHL1, UFL1, UGDH, UGP2, UMPS, UNC45A, UPF1, UQCR10, UQCRC1, UQCRC2, UQCRFS1, UQCRQ, UROD, USO1, USP10, USP14, USP19, USP7, USP9X, VAMP3, VCL, VCP, VDAC1, VDAC2, VDAC3, VIM, VMA21, VMP1, VPS33A, VPS35, WARS1, WASHC4, WDFY1, WDR1, WDR12, WDR26, WDR44, WDR77, WNK1, XPO1, XPO5, XPO7, XPOT, XRCC5, XRCC6, XRN2, YARS1, YARS2, YBX1, YBX3, YME1L1, YWHAB, YWHAG, YWHAH, YWHAQ, ZC3H15, ZC3H4, ZC3HAV1, ZMPSTE24, ZPR1, ZW10
